Paper: PMC10213613 (part 3 of 4)
Gene lists read by software from the paper's tables and supplementary files (Rummagene). Names were converted to human gene symbols, whatever the organism studied; row order is not kept.

Column: mmc1.xlsx-Supplementary_data_1-Unnamed_11
Caption: Multimedia component 1
Genes (2365): TREX1 COPS8 NCR3LG1 MCF2L SYDE2 COL18A1 ODAD4 ZNF365 RPS6KA1 EPB41L5 ARID3B TBX18 PDXP KCNH2 ACOT8 AHNAK2 PTPRG ATP6V1G2 WIPF1 INS FREY1 CEP162 UBE2N PTPRF HMX3 SCPEP1 ST3GAL1 COL5A1 AP1S3 NUP37 SCG5 RBM41 RHBDD1 PPP2R2D SH3D19 IGFBP6 CALCOCO2 ZNF91 GDF6 BCAR3 ZBTB33 ENTPD6 WNT3 DOCK10 MPZL1 GSTM5 HSPB7 STOX2 MOB3C DNAI3 TTLL7 KREMEN1 WDR54 AGRN RAD51B AHNAK FGFBP3 MICALL1 S100A6 ADAMTS19 PTPN18 XYLT1 FOXL1 AKR1C8 ABCC4 EIF1AX THBD ZEB1 LITAF SETD7 CPEB4 DAAM1 CFH PCDH19 ADSS1 GRK6 CPEB1 ITPR1 IFI16 GNAZ MEGF9 NAB2 RIMKLB CBX2 HHIPL1 CPE NPIPB15 APOBEC3G EXOC8 XKR9 GALNT2 DORIP1 KLHL35 CST5 SMAGP APCDD1L KCNJ2 CALHM6 FBXO2 CCDC68 ID1 SIPA1 LATS2 TCF15 WDR81 CMTM8 DDX60 ATG4A PRELID2 ASB13 TIMP4 CSDC2 HMGCR RABL2A GOLM1 RCOR1 WEE1 B3GNT2 RRAS2 THAP8 BCR BBS5 OPLAH SYNM PLEKHG3 VAMP8 LRRC73 VAC14 CES2 FOLR3 OSCP1 RNH1 FES RPL22L1 TCP11L1 RTCA SLC30A1 CCDC57 AJUBA SOX6 SHISA5 HOXC9 PLEKHG4 HLA-G VCL GTF2H2C_2 LMNA MAMSTR GARIN1B FASTKD5 PLAGL2 MAP6 SIRAL2 KLHDC8B EVC2 SLC25A4 PCYT2 NT5C2 GLYAT IVNS1ABP POPDC2 MVK YTHDF1 SYCE3 SCHIP1 TMEM185A ERP44 CSRNP1 MGMT NKRF PPDPF RPS9 LURAP1 SPTSSA CASP1 CFAP54 VWF PPM1M NRP1 ICOSLG LRPAP1 CDK16 JADE2 IL17REL PCK2 FGR TMEM97 KRTAP2-1 CTSF SLC44A1 F8 SOS2 FXYD6 PIGA USP7 SLC18A3 ABTB3 MMP23B ALS2 APBB1IP ZFP90 ETFBKMT PGAP2 FBXL18 HFE CFAP97 FXYD5 OSMR TUBB2B TARS3 POMZP3 TMEM120A BAALC SH3TC1 PPT1 DZANK1 FASN SERHL2 NAP1L3 WARS1 MRS2 SNX4 EIF2AK3 DPF3 PDE5A AMT TACSTD2 EPHB6 HSF4 RIIAD1 DMAC1 TCTN2 NTF3 PPP2R3B SGIP1 KYAT3 CTXN1 ZNF185 LIMD2 MT2A KALRN GGTLC2 ACACA SIPA1L1 DMPK TCN2 TMEM53 DDX3X GLIS2 UBXN11 CRMP1 KLF12 SEZ6L2 BMS1 C2CD5 EFHD2 ZRSR2 RAB15 LAMB3 ATM NFIB VEGFB PTPRJ ZNF300 PRDM8 PRRT3 DCPS NANOS1 WDR27 XG NT5E SCN3A SLC16A4 PODNL1 SLC49A3 C6orf132 PDLIM3 CTPS2 PCDH1 TSPAN10 COL27A1 RNF8 CCDC169 THY1 ARID5B CCNL2 HEATR5A ADAM33 SMAD9 MNT ADPRH ESS2 LAMA5 FRY TNXB TRABD2A SHC3 KICS2 FIGN MEX3A DHX58 HIC1 IQCJ-SCHIP1 SLC43A3 SETD3 PRKAG2 MTERF4 ENPP2 JCAD SLC2A5 CCDC154 RHEB GRIPAP1 FABP3 IL10RB BTN2A1 POLR1A FBXO15 SLC7A7 TNS2 DENND3 MARCHF3 FBLIM1 CDR2L GPRC5C FCGBP IFIH1 SIX2 CALCRL DRC10 DBNL ZNF37A COMT FLI1 DPH5 SLC67A2 TRPV4 ARHGAP22 LRRC1 CHST7 NPC1 OR6C74 LAPTM4B GAS1 RNF213 SNCA CSRP3 PROS1 THBS2 ENAH DNAJC12 ATP8A1 PLAG1 SLC7A8 MAN2A2 ACSL1 IFTAP NRM ZNF248 SPAG4 NAV2 IRGQ DENND5B PLS1 ZNF135 DNAJC6 CSTPP1 VPS37D VAX2 HOXB9 UNK MTMR1 DICER1 OTULIN PLSCR1 C1orf54 PYGL LRRC49 PCDHB10 BNC2 HOXC4 CBR1 IRX5 KIAA1217 FAM110D PPARD EPB41L4A GCK NTM CCDC33 CMSS1 KLHL5 COL8A2 AP4M1 IFFO2 CEP57 ETV1 FGFRL1 ASB18 IL6 IDNK RPL36 ZNF577 CTSL PDE9A TTC21A ATOSB PPP6C INPP5B CKB PLD6 NF2 SUGCT CPLANE2 C3AR1 RUNX3 MAMLD1 CLMB KIF21B DAPK2 NUPR1 TPTE MAFK NXF3 IL15 PLS3 WNT2B CELF2 ECM2 HCCS TNFAIP1 MCC SMOC1 COL4A1 TSHZ1 TSNAXIP1 MORN1 PDXK ANKRD6 EFNB2 PCDHGA7 CDK5RAP2 POPDC3 DEPDC5 CGREF1 ITGA3 SLC25A34 COA6 NAGA FAM149B1 RHOB HMGCS1 RPLP0 AK5 ACAP3 RUNX2 SKAP2 MTARC1 CYBA PACSIN3 GDF11 TEX29 GATA6 EHD1 RNF122 FBXO32 TULP3 KCNJ18 TCF7 PAK2 STK40 TARBP1 SATB2 TMEM101 TRAM1L1 HSPH1 DDR1 CCDC172 CNN1 SMAP2 RFX8 SNTB1 OXCT2 IRF1 APBA1 ZNF280D FLRT3 EMB OPN3 FBXO4 FUZ COL1A2 IRF7 CAP2 HLA-E OLFML2B NTN5 PCDHGA3 SPATA7 EMILIN2 TNNI1 SEPTIN8 AKAP5 COL10A1 FOXN3 CEP89 DBNDD1 FAM174A RRM2 ATP6V0A4 MPZL3 DMTF1 CUX1 RASSF3 GABPB2 LARP1B LOXL1 PSME1 TMEM245 DVL2 ATOH8 GFOD1 IL21R ZNF385D TDG H4C12 PLPP7 ADAMTSL1 SHROOM3 MECOM KRT18 ARMCX4 CD2AP COL24A1 ACVR1 CCDC186 PCSK9 NNMT DKK3 EXT1 SMAD3 C19orf44 CYRIB EDN1 NEK9 GSTK1 C1R TSPAN33 TMEM237 PVR RASGRP2 TGFB2 DRC9 SUMF2 HLA-A PODXL KANK2 TCEAL7 NKAIN4 CUL9 PRR5L CEP70 DAAM2 ANKMY1 CDH2 HES4 AMIGO1 ZFP64 LSP1 PKIA NPAS3 ZNF559 ADAM23 ZIC4 DNAJB5 BGLAP UBE2L6 PDE7B C3orf18 ZC3HAV1 KRT7 MEI1 EIF2A TMEM42 MT1B H6PD MKS1 LEPR PCDHB2 EBF3 ARHGEF19 RPS18 IL20RB TACR2 BDNF SNTA1 TAF10 TBC1D2 SEPTIN14 ECHDC3 ENC1 RNF38 TBC1D9 NBEAL1 RNF135 STMN3 SSH1 B3GNT9 UCN2 HRK CEMIP LIMS2 MTCL3 FAAP24 MYL2 VEPH1 GGTLC1 VILL SLC35A2 LRP12 PRKCH CCN5 CCDC125 PGAM2 NAMPT FZD3 ALDH9A1 MVB12B SLC22A5 MOK MMP24 PRPF40B HINT2 SMYD3 PCDH9 MMP14 SPHK1 PHLDB2 RBPJ LRRC34 PYROXD2 FMNL2 ZFP3 LDB3 RHBDF1 WNT5B CCDC144A CPSF4 HRCT1 ASIC2 ZNF48 PRRG1 MT1X HECTD2 GALNT3 SLC11A2 EPHA2 DOK1 GXYLT1 COL12A1 IDH2 RETNLB NLRP2 BTN3A2 PFKFB4 MPV17 EVI2A UHRF2 ZNF165 DDR2 HOXA6 GGT5 LIMK2 CLU NBPF10 SERPINF1 SIGLEC16 SLC71A2 WDR19 PPARG SPOCK1 NUDT7 NR2F1 PTGS1 TMED5 DISP2 COPRS LRRC15 THEMIS2 NIPSNAP3B LAMP5 TWIST2 GYG2 RNF212 HINT3 WDR90 PPIA TIMM17B ZNF563 SP100 UGCG TNFRSF10B PLAA TTC32 DOCK4 TTC7A CSRP2 GPR68 EPDR1 EVC NOL6 FAM117A ATP8B2 NRP2 SAPCD1 RAB3IP ATP11C TRPM4 RGCC EEF1AKMT1 B4GALNT1 FOLR1 GRK3 RHPN2 PC TSPAN14 TMEM151A CEP15 HRH1 TP53TG3 PSIP1 FBLN2 TPM1 LMO2 PPFIA1 OXCT1 B3GLCT FCHO1 IFT46 ATP2A2 AGMAT LPCAT2 FRMD3 B9D1 CHD7 IRAK4 SVIL DYNC1LI1 PRKCA DDIT4 SMARCA1 ABHD17A DUSP23 INPP5A PLAC9 RPL28 SLC26A6 MAP3K11 NUDCD1 MEF2A STX3 HYOU1 VEGFC PIK3C2B NID2 SPAG8 CFAP144 GPNMB MTHFSD SLC25A25 BACC1 AGBL4 ACE ISYNA1 NKAIN1 TMEM218 CYRIA NLK PPFIBP1 PPP1R13B IL16 BMERB1 IFT172 PRSS2 EIF4B NUAK1 IRF9 DPYSL2 PSPC1 BAHD1 CCR10 UBE2J2 BCL11A RBPMS2 PDHA1 CLDND1 PLCL2 SIPA1L2 CDK5R1 ECE2 UBE2A POSTN SH3BP4 NKIRAS1 DNPH1 LPIN3 SAMD9L NFASC IRAG1 APPL2 SAMD9 NFE2L3 IFI35 CSPG4 C2CD4C SULT1A2 PPP2R3A LPIN1 CACNA1A SOX17 PREX2 UAP1L1 PDLIM1 CFAP251 ALG10 BTN3A1 DNALI1 INSIG1 HOXC6 BACE2 ITPKA NRXN3 HOXA5 NDRG1 SLC8A1 TIMP3 PARP10 GPR155 ESRP2 CLDN7 RASSF8 GSTT2 NMT2 IL15RA STX1A CPT1C RPL27A HAS1 MAT2A ABCA3 ZNF438 WFS1 REP15 KRTAP10-5 OLFML2A ANGPT1 IGSF9B ARAP3 DPYD OAS3 OTUD5 GLB1L NOB1 DHRSX STEAP3 ZFHX2 FPGT PAPLN MPG GSG1 ADCY3 C11orf65 FEM1A PLEKHB2 RC3H2 SLC25A20 TOX2 CDIP1 WNT5A PELI2 STEAP1 NKIRAS2 HEG1 APOM ANTXR1 CDKL5 STK17B CGNL1 PKD1 FNDC3B RAI2 HIGD1A PRSS12 MICOS10-NBL1 IFT122 MAN1A1 KIAA0513 MT1A VDR PPP1R12B COL4A2 PPP1R26 SLC4A11 PACS1 MAP3K6 DTX3 H2BW2 POGLUT3 XIAP CD109 CLPB ZBTB1 CTSC SMUG1 KIF13B MEDAG IRX3 FDFT1 PIM2 MST1 GNAQ TXLNG LHFPL5 ZBED4 GNPTAB MACO1 PDGFC RBP1 ATF3 CARD16 LBX2 CRIP1 ANKRD52 CHEK2 ANKRD46 MYH10 ZSCAN30 ATP10A PM20D2 CITED2 VSIR BEST1 TBC1D19 PHF19 SAT1 GABRB2 ZNF585B RAP2C TBX15 TPBG STC2 NUAK2 COL6A2 ZFP37 HRC PMP22 MUTYH LTBP3 HSPA2 MPV17L2 LEPROT GANC PIGK ZBTB16 IGF1R SLC25A37 GPR146 ANKRD28 FAM171A1 OR8B8 OGG1 MYOZ3 KIFC3 MDFIC FZD7 FBLN1 ZNF32 PSMD5 CYCS FERMT2 PRPS1 MTMR11 MXRA8 AXIN2 KPNA1 DES FBXL17 MOB4 LY9 MCOLN3 ZDHHC11 ACOX2 UBE2J1 CFAP300 C5 SERPINI1 ASPHD2 ITGA7 ETS1 CYB5R1 MOXD1 NME3 FKRP INF2 EBP NEXN RPL10 TRIM3 TPK1 TMEM200A AFP RTN4R NTNG2 SLK CDC25B BMP6 MARVELD2 FAM78B MYG1 WDSUB1 KIAA1549L GALNT16 SYT14 GLI2 PTER MEX3B PRKACB TMEM119 G6PD GRP ADGRG1 NBPF1 SIRPA INPP5D PNRC2 ERCC1 DCAF7 AKNAD1 UACA TXLNB NBPF3 CHAT CASP5 FGD6 MYO10 SPATA6 RNF180 APOBEC3C CLCN6 RDH10 PON2 HOXA4 SMG5 FIBCD1 KLHL4 RBKS OR10G8 ZNF596 RGS4 CASP8 CTSB CCDC85A YOD1 PTPN13 MTMR3 STK26 HCN3 HEXB FAM107B SRGAP1 NCAM1 MR1 RNF145 SLITRK4 NLGN1 MRPS18B ADIRF USP9X FBLN5 KRT8 APH1B CNTNAP1 ALDOC LARP6 TNIK DACT3 COL16A1 MX2 SLFN5 PSMB9 TMCC1 IER3 TM6SF1 C14orf93 ZBTB7A ZHX2 HSPG2 CHCHD7 DTWD1 DKK1 E2F5 ANKRD29 TRIM7 PTPRCAP CCHCR1 SMIM13 IFI27L2 CHCHD5 LY6G5C ITPR3 CDCP1 RASSF9 CREB3L1 C2orf81 TAPBPL NFKBIZ TLR6 CYP4A11 SRSF6 ADAMTS5 ESAM MICB ERBB2 ST8SIA1 ZNF485 MYBPC3 PHYH FGFR1 ANPEP PLCD1 IGFBP2 MGST2 DDX60L LRRC75A TSPAN18 ANKRD35 EML3 MRPL57 PABPC4L PLAAT4 C2CD2 PGM3 MOSPD2 GM2A ETV2 SCML2 GSTT2B CDKN2C ACOT4 AQP3 PLAU OSBPL5 PRKAR1B FAM171B MYRF AP1S2 DGKD NSMCE1 EVA1C TM2D2 ETS2 ST6GALNAC3 PCSK5 LURAP1L EXTL2 KCNA6 COL6A1 LRATD1 MVP MAP7D3 ANXA8L1 STXBP5 NACC2 SOX8 TBC1D16 HLA-C BEX1 NFKBIE ATG16L2 KLF4 RASSF7 LIMCH1 SMS ADAMTS4 SCAMP5 INPP4B PELO C5orf63 PLAAT1 MAPK11 RAB9A RWDD2A LEPROTL1 DRAXIN SRPX2 CBLB ADCK2 RNASEH2B PDSS2 ZNF879 SLC9A5 PDPN CIT SUSD2 TIMP2 EFR3B BST1 ITM2C GNG11 PARP12 TSPAN13 LCE2A TLR1 SELENOT SH3YL1 ANKRD33B DYRK3 GDF7 SPRTN PRDM1 CERCAM PLCD4 CD47 KCNN4 C11orf52 RBBP9 EFCAB6 FTCDNL1 FMN1 COPZ2 ATXN7L1 LGALS1 RPS2 TGFBR1 AMACR ENPP1 OAS2 RIN1 KCNJ12 NDFIP2 HES6 FLOT1 IQSEC2 CCDC50 INPP5F DIAPH3 COMP IL7R CA12 CAPN3 KCMF1 MED14 ALPK3 CYP2J2 SMIM29 BCL6 AARS1 LAG3 JADE3 ABLIM1 PCSK7 CD27 NFIC ELAPOR2 HSPBAP1 CLTB STEAP1B NFIX STIM2 ZNF880 ZDHHC1 DPYSL3 KCNS3 WWC1 CSAD STK38L KAT8 CD44 PPP1R14A BCAR1 PTGFRN PDE4B LMNTD2 FOXO3 ZBTB38 CKLF WDFY2 CARD9 ZNF688 DNAI4 RIC1 SMURF1 C1orf53 LGALS3 JAK3 JUP ALDH7A1 ERLIN2 SEMA7A DCLK2 RPL10A PITPNM1 PRSS35 TMEM25 EHBP1L1 PTK2 TMTC1 RAB37 IQCE ZFP36L2 FN1 MAP2 C1RL RCAN1 DNAH1 FNBP1L U2AF1L4 USP11 OGFOD3 ADAMTS2 MDFI ABCA6 CAPG TLE3 ASRGL1 SHMT2 ATP11A GSN EGFR ALS2CL TTC39C BTRC SCN3B COPG2 LRP11 NOP53 TRAF5 ADAM19 SYT15 TTC27 DLGAP3 JDP2 MCUB TP53INP2 SYNPO DNER GK MAP3K5 AFG2A HMOX1 PRTFDC1 CCDC71L VWA5A OTUD1 ATP13A3 NIPA1 SPTBN1 SHMT1 ERMAP EGFL7 ABHD2 RAVER2 ABHD14B FPR1 ZNF528 RASL10A COL9A3 NDUFC2 AP2A2 PRAG1 KLHL29 FAM199X ACBD4 MIOS MID1IP1 FKBP9 PRIMPOL SOX11 PAPPA LAMA3 ERO1A ITGAV DGLUCY NMI SYTL1 FAM13B AIG1 NTN1 NME5 CDKN2A NSA2 AKAP7 FMR1 IRX2 HERC2 AKR1E2 POLR2E SULT4A1 CNKSR3 CLBA1 IMPDH2 FAM90A1 IL32 HCLS1 CDRT15L2 NEDD4L AHDC1 VEGFA CLIC2 WIPI2 ARSK ZNF568 ATG4D IFT80 TAPT1 TRAPPC14 TMEM87B PHTF2 TRIM24 CST6 DCP2 ITGB1BP2 CD24 PIP5KL1 CCDC171 PLAC8L1 BEND7 RPS15A STAC SUSD1 TLCD4-RWDD3 RALGDS GADD45G GRIN3A OGDHL SERINC5 TRIB3 CCDC7 COL25A1 C1orf56 SNX21 C3orf52 STARD4 DAGLB TAP2 EXOC6 PML CH25H PSAT1 LACTB2 ZFP69B MGARP SH3BGR AOPEP ISG20 PITPNM3 LRRCC1 NFATC4 RHOBTB1 UCP2 SRRM3 LDB2 CHRDL1 HLA-DPB1 JAM2 PPM1H MAP3K7CL NLGN2 TES TMSB15B LCOR CDKN2B LPCAT1 SH3GLB1 NFIL3 OAZ3 PHETA1 SPINT2 PTCD2 PXK R3HDM2 TFPT CFAP96 MAP2K3 DNAAF11 PTP4A3 WDR91 NAGS GEMIN4 KIAA0408 ASPHD1 H2BC21 PER1 NNAT REEP6 ZNF124 GBP3 ST6GAL1 ADGRL1 SFR1 PSMD10 KIAA1614 CHMP2A GATAD2A P4HA2 FARP1 CANX REEP1 RBM20 KCNMA1 PKP4 CEMIP2 SLC4A2 FOXRED2 SLC2A8 ZBTB34 AIFM1 LY96 PRSS3 DLC1 IFI30 TXNRD1 NEMP2 OSCAR SIX4 CAVIN2 FXR2 CDC34 IGSF9 RBM38 INTS6L HELZ2 BEND6 DALRD3 KCTD20 RASL10B IFT88 PTGER4 NPHP1 ACAT2 NRG1 PRRX1 ZNF572 TAOK3 BEX2 E2F3 CTSV ENTREP2 BMAL2 SS18L1 TIMP1 LRRN4CL FZD4 LAMA2 SMIM3 SYNGR2 PRKX OSBPL6 DTD2 TRPS1 TGM1 MEST CD63 CHN2 NR4A3 TRMT10A C2orf72 RSPO3 PAQR7 MT1M PHETA2 DNAJC22 MITF NBPF15 FDXR ROBO4 C1orf198 SYNGR1 XK XRCC4 ZMYND15 MXD1 NR3C1 SLC25A14 CALHM2 ENKD1 FZD9 CYB561 HHLA2 SNX8 PCDH7 MOSPD1 KPNA4 MYEF2 MMP17 SLC38A6 COL7A1 MGST1 HAPLN1 RUBCN LRP1 ACTN3 TMEM132A FAM241B FADS1 RGS5 F2R NUDT8 POLM PER2 KLHL13 CALML6 FAM156A RAB11FIP1 CTSO KLF8 ZNF132 IFT56 BTG1 PHF6 ITGA10 POU5F1 JAG1 AMDHD2 HIC2 MAP4K3 KLHL18 SRPX CASK FKBP11 GLIPR2 ENOX1 ADISSP ZCCHC10 SMAD6 SNED1 PNKD GPSM2 BBS2 STK39 ZBTB35 TBL1XR1 CCNO NCAM2 WNK4 MX1 FOXF2 PJA1 PLEKHF1 SLC39A14 SAMD5 IGFBP7 IFNL2 SLC38A1 ATF4 SGCD ZNF667 HSPB1 HDIP1 ANKRD44 GGT1 CD82 INA PQBP1 ARL5B CASQ1 PKDCC PACRGL CST3 ALDH1L2 PLEKHH2 RAB17 NPW CCDC152 HOXA7 IPO9 RAB27B DIO2 CASP4 SUCLG2 DIPK1B LYSMD1 CTSK PEA15 TTC12 SYT7 GREM1 NUDT1 LPAR1 EMP2 OLFML3 RPL10L MMP19 AMDHD1 XXYLT1 DDA1 DNAJB6 ESPNL ARLN DUSP1 PNPO PDGFA NBPF11 H2AC20 AKR7A3 TTYH3 PTGIR EMP1 SV2A LTBP1 ARL8A FKBP5 MALL DYNLRB2 AMIGO2 ITGBL1 TMEM54 CHEK1 OSR2 CEBPB RAMAC CSF1 ST7 SENP5 PLD1 SLC43A1 YWHAG NIN FILIP1L CAMK2N2 MFSD6 ZNF780B ACSL3 WDR44 TGFBR2 PARG FLNC SCD5 MIPEP GULP1 CAV3 MATN2 RAB33A GALNT18 UQCC6 IFI27 NAA15 TP53I11 ZNF641 TET1 ADAMTS3 RNLS LYN MAML3 SLC16A5 SPATA4 MLPH KDM6A THNSL2 ECM1 ADGRL2 ST6GALNAC5 TSPAN6 TMEM150A POLR3GL MARCHF4 SHC2 LYPD1 CAVIN3 PHEX MAPKAPK3 CTHRC1 MESP1 BMP2 ADCY4 ASAP3 CORO2B MSL3 NTSR1 MAP3K1 CFHR3 XPOT GAL TANC1 RNF44 CLIP3 C2orf69 PHC2 SGK1 SPA17 IGF2BP1 MRGPRF SYTL4 PAK1 SORBS2 DAPK1 FNDC4 MT1H ZNF496 TSC22D2 TRIM37 LY6E PRDM5 B2M LAP3 MMP2 OBSCN ERG28 TRIM4 AKR1C3 ORMDL3 MOAP1 IGFBP5 NOTCH1 FTMT ZC3H12B SAAL1 CCNJ ELP2 HSPB8 ICAM1 AKIRIN1 TTC39B TUFT1 INPP1 ADAP1 NDRG2 BOK TRIM34 FLNB TMEM217 SHROOM1 ERV3-1 PCDHA11 VAV3 ERICH5 FRS2 CBX7 TUBE1 SULF2 ACSS3 ID4 GLMP PTRH1 MRTFA CXCR3 CLOCK LDHD HAUS4 DMD MORN4 TNNC1 ZBTB20 RAB13 NEK7 ARHGAP23 ARHGAP5 CEP95 ZNF506 RAB3A CDK6 SLC39A4 ALX1 FTH1 TIGAR MTMR10 TXNDC5 GPX3 TNFRSF21 ACOT9 KMT5B VKORC1 FHL1 DAG1 MID1 LDHA TECPR2 PRUNE2 FAP CGAS GHDC LGALSL GSTO2 ARHGDIB TFB1M PTPN3 GGA2 RPA3 TOR4A AMY1C ATP2B4 MTF2 ITGAM SLC12A7 MICAL3 CCDC85B INHBA CC2D2A MPP2 RRAD FUCA2 CCDC74B ZNRF1 ADI1 BMP4 LIN7A TDRD3 AK2 H4C11 KLK9 ECE1 SACK1H DUSP3 MSH5 SCD ADRA2C SLC2A3 RASSF4 KCTD16 PTGR3 MAMDC2 DAPK3 STX11 GTF2H3 LRTOMT SPECC1 PARP8 DOK5 RCN3 HABP4 PFDN1 ID3 THSD4 CACNA1C EFCAB7 DBNDD2 IRS1 MOCOS ITGA1 FAM178B MIOX BTBD10 DEPDC7 PGM2L1 LGALS9C SNN IGSF1 SLC4A8 OMP SLIT3 RAD50 LUZP1 CCSAP VAMP5 NCK2 CLCN5 PLEC ARPC4-TTLL3 PARP3 ARHGEF26 TMEM88 BTBD2 PEX39 ABCB6 BFSP1 IFI6 TNFRSF10C PXYLP1 AFF1 PTPN20 BACH1 BLOC1S1 SAMD4A DBI KCNMB4 TMEM140 NAT2 FAM86B1 ATP2C1 CNRIP1 HERC4 METRN KRT80 SPG21 ING3 TNC PHF10 ARVCF TRAPPC2 DHFR2 NPM3 ZG16B MYL4 KCNG4 ALPK1 CD68 OTOP1 ENO3 METAP1D HOXB2 DYNC2H1 SCARA5 ZHX3 PARP4 SLC2A4RG ZNF28 TMEM102 ZNF850 ARHGEF2 TNFAIP6 SKP2 CCDC120 GALM GALNS PCOLCE IRAK1BP1 PRKCZ IFT140 TNFSF12 EXOC6B FAM13A CCDC9B VGLL3 NECTIN2 NXN NHLRC1 CFAP36 ABHD12 ACTBL2 LYRM1 ARHGEF25 NSUN6 LBH ZNF239 FCRL6 ERBB3 ALKBH2 OCRL BEST2 SORL1 EMP3 P3H2 RANBP6 HSD3B7 ERMARD RPS29 BAIAP2L1 BAMBI TMT1A NFE2 TMEM240 GSAP ORC4 DENND6B HYDIN CCBE1 ADAM12 TPT1 LAMP2 HAGH C2CD2L GJD3 ELOVL6 CCNJL TIAM1 NPR2 MYO15B LRCH2 ZBTB5 ARHGEF37 DERA GLIPR1 PIAS3 TLR3 ST3GAL5 DOCK9 SPATA18 MNS1 ERAP2 C19orf81 SYNE3 IL17RA GALNT5 NUDCD3 NCOA7 ALPL SPTBN4 FFAR1 LMOD1 RNASE1 ALOX15B CD83 MT1E ICMT ASNS TPD52L1 IL13RA1 COXFA4L2 PLPP3 DOK4 SLC1A7 ZMYND10 NOG SMAD7 CCDC191 APOO FEM1B STRIP2 SHANK3 ABRAXAS1 XPR1 SLMAP FBF1 CNOT12 AMER1 KATNAL1 TRMT10B FOXP4 TIPE3 ZFPM2 KLF5 NT5C FAM180A TMEM223 NHERF2 LOC728743 LHPP FKBP7 SREBF2 B4GALT1 SLC12A2 MREG CCDC61 OPRL1 PALM PPP1R14C SLC38A5 EFNA1 ABCC3 CHN1 EXOC2 KCNK6 FAM50B SAXO6 ARHGAP19 PARP9 TMCC2 PIEZO2 RDH5 SGCA RNF144A HLX SREBF1 EML1 SP6 TWIST1 SNAP23 QNG1 SEC14L1 CYFIP2 LRRIQ3 NLRC5 SAMD10 S100A13 PLCB2 ATP2B1 FNIP2 RGS10 NAALADL2 PDE4DIP ZNF594 DMTN TLR4 CCT5 DCUN1D3 RAB9B SMYD4 SNRPN GPSM3 SPRY1 GCA TGFBR3 ARHGAP45 GFRA1 XPNPEP2 SCARA3 CEP128 ZNF138 MAVS TCF7L1 RARG MB21D2 B4GALT4 ATP7B F12 TAB3 MARVELD1 FAM43A USPL1 ITGA4 TTC31 CECR2 OXTR NMB METRNL EFHD1 GALNT9 RORA TMEM89 DACT1 PRDM16 ARHGAP42 KCNN2 CNTLN LZTS1 STAT1 CHKA GLT8D2 TSHZ3 BSCL2 SLC68A1 THG1L HACD1 AFDN DPH3 LSM11 ANK2 NOTCH2 PBX3 HIVEP1 MAGI1 DNAAF4 PANX3 PIEZO1 NKAPL ADM PRR29 CLMP ETNK2 SNX29 TNFRSF14 RTL8B TMEM158 DNAAF19 CDH6 LGR4 FAM156B HOXB4 TCEA1 RPSA RFESD GCNT1 ZCCHC18 FAM149A WASHC3 PLK2 SERPINA1 ATL3 GPAT2 STN1 SCAF11 CAT NOCT ITGB5 LRRK1 RBPMS CAPS2 ITGB7 ANKAR ATXN1L GSTA4 ZNF69 CAV1 ACSL4 TNFSF10 PTGDS TSPAN5 SNUPN CREB5 MDN1 SINHCAF HLA-B FTHL17 SCN8A MDM4 CBR3 C3orf70 NIPAL3 ZFPM1 CNTRL SLC25A23 SPEF2 USP27X TSPYL5 FBXO36 STX1B ZDHHC14 EVI5 LDLRAD3 HACD4 DGKI HOXA9 STAT4 FAM131A RPL4 ANP32B MME PSMB8 APLP1 FAM222B MAMDC4 STBD1 YBEY LGMN ARID5A PTPRK H2BC18 SQOR FBXO17 RP2 JAG2 IL17RC IKBKE ROBO3 APOBEC3F BBS12 AKR1C1 ITGB3 CHST6 MACROD1 SH3RF2 CMC4 BHMT2 RWDD2B HPS3 CHORDC1 TRAF4 ZBED11 LHFPL4 BNIP3 ACOT11 FAM111A ABLIM3 RBM43 PLEKHA1 NR1H3 SHB HAPLN2 DSEL FAM161A LPAR6 TNFRSF11B CCDC85C CTNND1 GBP1 BMP1 RBBP4 TBX3 LOC728392 APOA1 PSME2 PCDHB9 ABCB8 LSR SPRN

Column: mmc1.xlsx-Supplementaty_data_2-Unnamed_3
Caption: Multimedia component 1
Genes (66): KLF7 BHLHE40 FOXC2 EAF2 NFATC1 ZNF334 ZSCAN9 DLX2 MXD1 ZNF488 GLI2 CUX1 NR1D1 SMAD6 ZNF814 NFIA KDM5B MYRF GTF2E1 GLI1 ZSCAN16 ZSCAN31 MYC BHLHE41 ZNF267 ETV6 ZNF175 E2F7 ID3 E2F5 FOXP1 MSC CREM MAFK ZHX2 ZSCAN2 FOSB FOXO1 FLI1 ZNF28 SOX4 NPAS2 ZFHX4 GATA6 NOTCH1 TSC22D1 SOX13 NR4A2 ZNF641 ZNF215 LMO2 RUNX2 GZF1 FOS SMAD9 ZFP69B PKNOX2 SIM2 SNAI1 SMAD7 ID1 FOXS1 NFIB ZNF117 THAP9 CSRNP1

Column: mmc1.xlsx-Supplementaty_data_2-Unnamed_9
Caption: Multimedia component 1
Genes (12): MAFK GATA6 NPAS2 SOX4 FOXO1 FOXP1 E2F7 RUNX2 BHLHE41 FLI1 CUX1 BHLHE40

Column: mmc1.xlsx-Supplementary_data_3-Supplementary_data_3
Caption: Multimedia component 1
Genes (773): GPC4 CCDC74B CC2D2A ZEB2 PLIN3 TES MX1 LSM11 DAPK2 SUSD2 ANKRD28 HLA-DMA MAFK FNDC11 SSC5D ESS2 LY6K EDIL3 IFFO1 NOX4 ARHGDIB CFHR3 TMT1A MYH10 FLNC HSPB2 MEX3B PIK3C2B AQP1 TMEM87B PRPH FOSL2 SYPL2 ITGA7 PARP10 MAN1C1 CCR10 ST6GALNAC5 CAT TRIM2 TMEM164 HPS1 BAMBI SLC38A1 CEMIP2 CNOT12 VGLL3 KDM5B SIAE B4GALT3 POPDC3 ITPKA SLC9A9 CFH SATB2 PI4K2B LIMCH1 PSMB10 KREMEN1 ADCY9 MICAL2 KCNMB4 PCOLCE ID1 HCFC1R1 LAMA4 SORL1 CAV3 EMP1 ZSCAN2 MAP3K6 PGBD3 ZDHHC11 RHPN2 TWIST1 IL27RA CBX7 PDE4DIP GNAQ TBXAS1 RSPO3 FRMD5 FOXL2 TMEM38A HOXC4 MLXIP HYOU1 PAQR5 C3orf52 SEC14L1 ATP8B2 MME FOXP1 RGS5 CTSK SAV1 KIAA1217 CCN5 C2CD2L GFRA2 TMLHE CD109 SLC7A7 CTSO IRS1 PPARA TNFSF12 ATF7IP2 F2RL2 YRDC AHNAK2 NECTIN2 SNX29 HOXA5 FOXF2 LHPP MYCBP PLAC9 FOXO1 PTPRH SNX21 SHC3 SKAP2 IL17RA MYOF LPAR1 TNFRSF10D PLOD2 EPHA2 ATP2B1 FGF7 AFP SPATS2 MFAP3L MTF2 SETDB2 ZHX2 GADD45G LYL1 CLIC2 SOBP RNF112 PPP1R13L IFFO2 PLPP3 STEAP3 TBC1D2B WNT3 SOX4 PPP1R3E ASPHD1 NAAA IFITM1 PLAU LMNA STAT2 EEPD1 CD44 CTNNBIP1 DPYSL3 PDLIM7 HIPK2 HMCN1 SCUBE2 LIMD1 TRIM11 FXYD1 GFPT2 SMAD7 FBLIM1 SINHCAF ARL5B FLI1 ACAN RNASE1 ABITRAM MEI1 REV3L TXNDC5 ADA B3GNT8 TDG TWIST2 SH3BP4 SLC45A3 RWDD2A MSI2 MARCKSL1 MOK TBC1D2 HDAC5 DHX58 SLC35F5 PTGFRN MGLL CDKL1 CEND1 CRABP2 DCLK1 FHOD1 ANGPT1 ZNF488 ZNF827 CLDN11 IL15 C1orf21 RNF122 TRAF3IP2 APOBEC3G DOK3 PSMB8 COL6A1 SYNPO ARHGEF6 TTYH3 ARAP3 IGFBP4 RAPGEF3 SLC48A1 ZMYND10 TUFT1 ADM TMEM37 ZNF575 FLNB LRRC1 B2M ZNF814 HIP1R SBSN PDE2A TCEA3 SLC27A1 APLP1 SLC16A7 TPM1 SQOR ACP5 CDH11 MEIG1 CLIP2 DAAM1 FZD6 IL32 CD82 TMEM38B COL5A1 COL10A1 TNXB IFIT2 MEX3A MYLK2 STC2 SLC7A14 SDCBP ZNF682 TEK ADCY3 ARHGAP25 SERPINE1 CHN2 P2RX4 ADAMTS12 TMEM158 TNIK HECW2 DDR1 SCD5 DCP2 FSTL3 SPATA6 LGALS3 PRAG1 SAMHD1 SLC9A5 EVI5 GLS ELAPOR1 RBPJ RHOQ XXYLT1 NR2F2 TAOK3 PHYH CRYM PLEKHG4 PMEPA1 VSIR ETNK2 JUP ZSWIM4 LRRC15 SYTL2 NT5DC2 HLA-B DGKD TMCO4 SNX1 CHST6 HSD3B7 COPZ2 PDLIM3 NT5M TRIM58 ADAMTS3 MACROH2A2 CRAT SFRP4 PARP14 PRRX1 EML1 PAWR PKIG NPTX1 THRA TNFAIP6 OLFM2 CCN2 CD68 PAPPA CLEC3B CROT RXRA OSR2 CACNA1A GALNT10 TNFRSF10B PRDM1 FGFR1 STEAP1B IL4I1 DYNC2H1 ACSS1 MAMLD1 MN1 ABCC3 SCN1B TMEM132A ID3 VSTM4 CACNA1C CD81 RGS4 ALDH3B1 HLA-DRB3 HLA-DPA1 SLC7A5 VNN2 PTPRB ST6GAL1 ISG20L2 FAM171A1 PFKP COL4A4 DHRS3 ABLIM3 NDUFC2 HSD17B10 TMTC1 DRP2 RGMB TOX PFKFB3 CDK6 GATA6 CORO2A GARRE1 FAM180B MTSS2 DCBLD1 SMAD6 GDF6 EEIG2 CDH2 PLEKHG5 ATXN3 S100A4 INPP4B ERCC6 TET2 FAIM2 CHN1 MPRIP MTSS1 PELI3 KCNK15 KRT7 AMDHD2 NAMPT RUNX3 NSMAF CDC14B NLRC5 ANKRD29 OGFRL1 PARP9 LGR4 SEL1L3 EDN1 GAP43 NQO1 KRT18 ARMC9 CTSA CYB5A STEAP1 RAB3IL1 APPL2 RABGAP1 IL11 LAMB2 SLC4A1 SLC43A1 SAT1 XG AFAP1 PLCL2 GREM2 CCDC85C RAB3IP MYOZ3 PPP1R13B DPYD PLK2 MX2 RDH10 GSN RFX8 BMERB1 ZNF641 S100A6 CUX1 ANK1 NOVA1 SBF2 CERT1 APOA1 MLLT11 ID4 EIF3J B3GALT4 ZNF850 LYPLA1 GPRC5B DBNDD1 ECM1 NUAK1 CECR2 COX7A1 CSRNP1 ADAM33 ARHGEF26 ZNF395 CYP2R1 TBX2 EBF1 FZD4 SLC2A1 AKAP12 NPB KIRREL3 OSBPL9 BFSP1 HLA-DPB1 AVPI1 FGFRL1 HOMER1 RAVER2 TPPP3 F12 HLA-E ENPP1 LY6E C2orf81 HES4 FZD8 VLDLR NDRG1 ATP6V1G2 DBI RALGPS2 CDH5 IGFBP2 TANC1 HHIP PIP5KL1 ADGRA3 RBM38 DLGAP3 LYPD1 S1PR2 CBR3 FBLN7 RRM2 AHNAK PLCD1 WNT5B TRIM7 CSF1 DNAAF11 BRWD3 MLPH CCBE1 ETV6 RBM20 LIMK2 HLA-G HLA-DRB1 IFI35 WDFY2 MGAT3 HACD4 CYRIB NT5C2 ARHGEF5 FOXC2 IRX3 ANPEP ETV2 ZSCAN16 PDGFRB SGCD SHB ABCA5 TGFBR3 PANX3 MCF2L RCAN2 MRGPRF TAB3 RAB9B C19orf81 GPC2 FBLN1 TNFSF13B PTPN13 CNTLN PAG1 HERC2 RHBDF2 POR COL6A2 HIVEP1 DMKN SYNE3 MYO1D ADRA1B SELENOT TMEM140 NFIL3 IP6K2 AKAP7 CRIP1 RSPH9 C3orf18 AHRR FADS1 TMEM144 STARD13 KCTD9 KCTD15 IFIT3 PLEKHF1 SLC38A6 SPECC1 APBB2 OCIAD2 SMO OLFML1 PRCP PTGIS PRRT2 ZNF117 ENC1 ZBTB5 SGCA IGF2 TCF7 DACT1 CLCN6 CAV1 JARID2 SECTM1 CCND2 SLC7A8 CDON BATF3 PPFIA4 PSMB9 CMTM8 CD248 DOCK10 BCAT1 FGD6 MAMSTR COXFA4L2 RBM24 PLAAT4 TNFRSF14 HLA-C AXIN2 TBC1D16 IFI6 ZBED4 PRDM8 CNTNAP3B OAS2 HSPG2 HIVEP3 CCDC149 TTC7A GLIPR2 PTGER1 RPS6KA5 TPCN1 LSS ROR1 RHOJ ST6GALNAC3 MAST4 NIPA1 NCOA7 RDH5 BHLHE41 GYG2 SSBP2 KLF7 COL12A1 USP54 HECTD2 PHACTR1 RMND5A AGRN TGFB2 CD302 IER3 SLC43A3 ADAM19 VAMP5 GPRASP1 PAM PIGA TLR4 ARG2 MUSK TRIM62 PPARG ANXA11 KRT8 ECE1 SERHL2 CPEB1 PMP22 TGM2 PDXP SGPL1 RARG MYLK INF2 BAALC LIPC CCDC7 MCCC2 GPNMB RIMKLB DTWD1 GPX3 DIRAS1 AK1 PCYT2 SPINT2 VAT1 KANK2 BMP6 PCGF3 SOCS5 FNBP1L TNFAIP8 CTSB DRC10 IFT80 WSB2 PARP3 PRRG1 ANK3 CDC14C DIPK1B GDF5 FAM180A ADAMTSL1 PRRX2 PACSIN2 ADCY4 ARHGEF37 EHBP1 ATP2C1 IRF1 HMOX1 OLFML2B ARHGEF10L DNAI4 GSTM2 PPL ZNF185 KCNK6 TNNC2 PHYHD1 OSBPL10 MSC SNED1 TBX1 ABTB2 GPRC5C RASSF7 PCGF5 LPCAT2 SLC67A2 CHIC2 SREBF1 HSPB6 EPS8 WIPI1 MXD1 AMIGO2 LPIN1 FASN VIT CFAP299 F10 OPLAH SPOCK1 CDC42SE1 MOXD1 BMP4 C1orf56 LETM2 DDX60 VCAN OSBPL5 FAM241B CMIP TMEM120A KCTD3 GPX4 AQP11 CSPG4 STOX2 EMP2 NFKBIZ ASPHD2 CNP SRGAP1 GPRASP3 TSPAN13 EXOC6 MMP23B INSIG1 BCAR3 SKIL GLI2 RAI14 SSH1 DNM3 PRKCI MDFI F11R KIFAP3 PLPP4 MTHFD1L ANGPTL2 TNNC1 LYST RAB42

Column: mmc1.xlsx-Supplementary_data_3-Unnamed_7
Caption: Multimedia component 1
Genes (572): WIPF1 SMAD7 ST8SIA1 KCNN4 SGCD LSM11 IQSEC2 WNT2B CHN1 TFB1M FAM107B ANKRD52 IER3 SMAD9 C2CD2L ZNF385D MB21D2 NFKBIZ CD68 PRAG1 CCDC9B KCNS3 NOTCH1 XXYLT1 CTSB DUSP23 LHPP SLC9A5 AGMAT CNRIP1 WEE1 DACT1 ITGA10 BAMBI KREMEN1 TAB3 ITGA1 WNT3 B4GALT4 DOCK9 LRP12 SMIM29 CBR3 ITGB1BP2 PHLDB2 NDRG1 ARID5A TBC1D19 SERPINI1 APOA1 ARID5B NCR3LG1 EXOC6 EPDR1 INSIG1 TBC1D2 FAM43A ABLIM1 ZFP64 TNIK ORMDL3 IGSF9B SPTBN4 SPRY1 OXTR TNXB CLMB NUDT7 COPS8 TGFB2 TMT1A NTSR1 LRRC73 CAPG GPX3 STARD4 SEC14L1 MAP3K5 KCTD16 LBH ID3 C2orf81 PCOLCE FBLN1 C3orf52 SPATA6 MIPEP TPTE NAT2 STK38L SMYD3 HOXA5 MLPH PPP1R13B GAS1 FMN1 CCDC169 RRM2 ZFPM2 NME5 ZDHHC14 JUP ETS1 S100A13 HEG1 PDXK ZHX3 AIG1 COL8A2 PLEKHG3 LPCAT2 MATN2 TLE3 SULT1A2 TXNDC5 TCF7L1 ARHGAP45 OPLAH SMAD3 CECR2 ECE1 CCDC74B IRS1 EBP SMAD6 SKAP2 CYBA ATP13A3 ITPR3 CST3 RC3H2 GCNT1 FGD6 NUAK2 EXOC6B NT5C2 OLFML2A CDH2 TTC39B SOX17 ALPL PLK2 ACSL1 LSP1 OAS3 KLHL29 OLFML3 ITGA7 SIX2 GSAP PM20D2 ETS2 LDHD SUGCT DCUN1D3 HACD4 NMB HLX IL17RC ATG4D SNN THAP8 NFIL3 TEX29 CTSL TNC CEMIP SYNGR2 MAP4K3 TMCC2 WNK4 CACNA1C MAP3K1 AFP COL4A2 NHERF2 IL32 ARHGEF37 HES4 LGR4 SRGAP1 SLC38A6 HSPG2 CDK6 ZMYND10 FAM13A HSD3B7 FDFT1 FDXR NPC1 CCDC7 ISYNA1 LTBP1 MPP2 PPARG TMEM54 RNF145 RGS5 FPR1 TMEM120A TIAM1 DOCK10 MAN1A1 LIMCH1 ARHGDIB SYT14 GRK6 ANKRD35 ARHGAP22 ACSL3 AKAP7 CD109 TLR4 EPB41L5 FGFRL1 TCN2 CYCS STAT4 AHNAK ZHX2 BCR ALOX15B BAALC ARHGEF26 ZDHHC11 TBC1D16 AKNAD1 PCYT2 PPFIBP1 TGFBR3 PLS1 WDFY2 ATP11A SCAF11 SLC12A7 RAB9B SHB TMEM132A DIPK1B ESS2 TSPAN5 PRR5L CA12 SLIT3 ANKRD44 PYROXD2 SHROOM3 ZDHHC1 GM2A ADAP1 ZEB1 ATP2B1 MVK SMURF1 COL6A1 LGMN LPAR6 IL6 LAMA5 ERG28 CMTM8 SYNPO GNAZ ID4 MGARP SYNE3 CCNO RASSF4 AHNAK2 PLEKHG4 IRX5 MRGPRF GPRC5C ABHD17A CDRT15L2 EIF2AK3 FRMD3 SHC3 GDF6 ADGRL1 PER1 PDLIM1 OLFML2B OAS2 THEMIS2 DCAF7 ATOH8 LAMA3 GPNMB ENOX1 HMGCR TNFAIP6 ERCC1 LGALS9C FADS1 AFF1 BAIAP2L1 FAM86B1 RDH10 APLP1 SLC1A7 DDR1 CD47 SOX8 MAN2A2 HIC1 EMP2 FLNC SNED1 ITGAV GSN MAFK POPDC3 MX1 COL4A1 PANX3 SNX21 RUNX3 METAP1D PTGER4 PMP22 KCNMA1 CTSO SATB2 NSUN6 TMTC1 KRT7 FRS2 MECOM ANPEP BEND7 KIF13B EGFL7 DNAAF11 ATP6V1G2 TANC1 PDGFC MIOS SYT7 FCRL6 JCAD KIAA0408 IL17RA LPCAT1 GULP1 NF2 STEAP1 SLC12A2 SCARA3 ADGRL2 LURAP1L BDNF ZNF185 POLR3GL SMOC1 SLC7A8 PCDH19 OSBPL5 TMEM87B PTPN3 CD82 SYNGR1 CD63 CD24 PLEC KLHL13 CTSK INPP4B PDE5A LRRC15 FKBP5 DBI PCSK5 HMGCS1 PLEKHF1 EVI2A FAM78B MID1IP1 ANXA8L1 DNAI4 ARAP3 MX2 ITGA4 TNFRSF10C RGCC NUDT8 ADAM33 FLI1 ZNF850 MEDAG FILIP1L PTPRJ CCDC85C BEST2 NCOA7 FAM180A PRDM1 RDH5 ACSS3 NAGS METRN EDN1 SIPA1L2 EXT1 MAP3K7CL TMEM53 FOXL1 GYG2 STEAP3 WNT5A ENPP1 ASAP3 RPL27A HCLS1 GLI2 SRPX2 ICAM1 KCNMB4 DOK4 SCD AGRN SPATA4 ADM PCDH1 CLU FBLN2 FAM161A PTPRG MGST2 SEMA7A PKDCC CUX1 HYOU1 GSTK1 MYRF TSPAN13 PLAU IRAG1 KCNK6 NECTIN2 LPAR1 HOXB2 DYNC2H1 STAT1 RNF180 NID2 PELI2 GREM1 OAZ3 SH3TC1 CHN2 TMEM119 MAVS FGFR1 PTGFRN DAAM1 IRX3 GSTM5 NDUFC2 GATA6 ANKRD29 KRT8 FN1 FBLIM1 NFIB LPIN1 RASSF7 PAPPA RBM38 MESP1 GSTT2 CAVIN2 IRAK4 ZBTB16 ARHGAP23 STX1A GADD45G JAG1 SLC7A7 MAP2 RNASE1 GOLM1 TAPT1 PAPLN NIPA1 LYPD1 ANKRD33B GALNS SSH1 SIX4 HIVEP1 CPEB1 ATG4A SMAGP FLNB PCSK9 H6PD SAT1 CALCOCO2 PTGIR ANKRD28 RFX8 SLC4A2 NOTCH2 VSIR KIAA1217 RORA PDGFA TXNRD1 CD83 DMD TIMP4 DOCK4 COL10A1 MEST CYRIA MEI1 SQOR THY1 MCC MDFIC MMP23B CTHRC1 DCP2 PPP1R14A SERPINA1 LOC728392 TNFRSF11B TRAM1L1 SERINC5 ITGBL1 RWDD2A NUAK1 DMTN ACAT2 KRT18 ADAMTSL1 PC STEAP1B PTP4A3 TNNC1 TIPE3 MME PODXL GALNT16 CAV1 VAC14 ITPKA SPINT2 EMP1 PRRG1 ALPK3 WNT5B S100A6 GDF11 ACOT4 MYH10 NR4A3 MEX3B SERPINF1 PRRX1 LMNA SORL1 COL6A2 BMP6 CRIP1 SH3BP4 FZD4 TMEM158 PTER ZNF641 EVI5
